Source: Rummagene, which extracts columns of genes from supplementary tables. Genes are given as human symbols even where the study used another organism, and not in the table's order.

Genes (1732): AAMDC AARS1 AARSD1 AASDH ABCC10 ABHD10 ABHD16A ABHD4 ABHD5 ACAD8 ACADSB ACAT1 ACBD6 ACOX3 ACP6 ACSF2 ACSF3 ACTL6A ACTR10 ACTR6 ACY1 ACYP1 ADCY3 ADD1 ADH5 ADPRM AFG2B AGA AGAP3 AHCTF1 AHSA1 AIF1 AIG1 AIM2 AIMP2 AK2 AK6 AK9 AKAP1 AKR1A1 AKR1C3 ALAS1 ALG13 ALG6 ALKBH3 AMD1 AMY2B AMZ2 ANAPC10 ANAPC15 ANG ANGEL2 ANKAR ANKRA2 ANKRD54 ANKZF1 ANXA1 ANXA11 AOAH AP1G2 APH1B APLP2 APOBEC3A APOBEC3H APOC1 APOC2 APOO APPL1 ARG2 ARHGAP21 ARHGAP24 ARHGAP26 ARHGEF1 ARHGEF9 ARIH1 ARL1 ARL13B ARL14EP ARL16 ARL2 ARL4A ARMC8 ARMCX6 ARPC1A ARV1 ASPSCR1 ASXL1 ATF1 ATF6B ATF7 ATF7IP2 ATG12 ATG4A ATIC ATL2 ATP10D ATP23 ATP5IF1 ATP5MC1 ATP6V0A1 ATP6V1D ATP6V1H ATP8B4 ATPSCKMT ATR ATXN10 ATXN3 ATXN7 B4GALT4 BABAM2 BAG6 BAIAP2 BANF1 BATF BATF3 BAZ2B BBIP1 BBS4 BBS7 BCAP29 BCL11A BCL2A1 BCL2L13 BDH2 BEX2 BEX3 BEX4 BFSP2 BKGD BLOC1S5 BLTP2 BLVRA BMAL1 BOD1 BOLA3 BORCS5 BORCS8 BRCC3 BRD7 BRD8 BRMS1L BTD BTK BTLA BUB1B BZW2 C11orf24 C12orf42 C12orf43 C12orf57 C12orf75 C14orf119 C15orf40 C17orf75 C18orf21 C1GALT1 C1GALT1C1 C1QA C1QB C1orf162 C1orf50 C1orf52 C1orf54 C21orf91 C3 C4orf36 C5orf22 C5orf63 C6orf136 C8orf76 C9orf85 CA2 CA5B CAAP1 CALCOCO1 CALHM6 CAMKMT CAMTA1 CAPG CAPNS1 CARD16 CARD19 CARD8 CARS2 CASD1 CASP1 CASP6 CASZ1 CBR3 CCAR1 CCDC14 CCDC159 CCDC167 CCDC18 CCDC186 CCDC25 CCDC32 CCDC59 CCDC66 CCDC7 CCDC77 CCDC82 CCDC90B CCDC91 CCL18 CCL2 CCL20 CCL22 CCL28 CCL3 CCL3L3 CCL4 CCL4L2 CCNB1 CCNB1IP1 CCNH CCR1 CCR7 CCT2 CCT4 CCT6A CD101 CD160 CD163 CD1C CD200 CD22 CD300A CD52 CD58 CD69 CD72 CD74 CD80 CD86 CD8B CD9 CDADC1 CDC16 CDC27 CDC40 CDK14 CDK5RAP2 CDK5RAP3 CDK7 CDKL1 CDKN3 CDYL2 CEACAM21 CEACAM7 CENPK CENPM CENPN CENPS-CORT CENPW CENPX CEP104 CEP15 CEP164 CEP170 CEP192 CEP20 CEP43 CEP57L1 CEP70 CEP83 CEP89 CEP95 CETN2 CETN3 CFAP20 CFAP36 CFAP68 CFAP97 CFP CGRRF1 CHCHD5 CHD6 CHD7 CHD9 CHEK1 CHI3L2 CHMP3 CHMP5 CHN1 CIAO2A CIAPIN1 CISD1 CISD3 CIZ1 CKAP5 CKS1B CLEC4E CLIC3 CLIP4 CLN8 CLNS1A CLPP CLSTN3 CLTA CLU CMAS CMC1 CMC2 CNBD2 CNIH1 CNOT2 CNOT7 COA3 COA4 COA5 COA6 COA8 COASY COG3 COG5 COMMD3 COMMD4 COMMD9 COMT COMTD1 COP1 COPG1 COPS3 COPS8 COPS9 COPZ1 COQ10A COQ5 COQ6 CORO1C COX10 COXFA4L3 CPA3 CPNE3 CPNE7 CPSF1 CPVL CRACR2A CRBN CRCP CREBBP CRLS1 CRTAM CSF2 CSKMT CST3 CSTF1 CSTF3 CSTPP1 CTDSPL2 CTH CTNND1 CTSC CTSD CTSG CTSH CTSK CTSL CTSZ CTTNBP2NL CUL5 CXCL1 CXCL10 CXCL13 CXCL2 CXCL3 CXCL8 CXXC5 CYB5A CYB5B CYB5D2 CZIB DAPK2 DBF4 DCAF13 DCAF16 DCAF4 DCP1A DCP2 DCTN1 DCTN3 DCTN5 DCTN6 DCUN1D4 DDB2 DDRGK1 DDX10 DDX56 DEAF1 DECR1 DEF8 DEMA1 DENND2D DERA DERL2 DGKA DHDDS DHPS DHRS12 DHX36 DHX8 DKK3 DMAC2L DNAAF1 DNAJA3 DNAJC16 DNAJC17 DNAJC18 DNAJC19 DNAJC2 DNAJC7 DNASE1L3 DNLZ DNMT1 DOCK11 DPH5 DPH6 DPY30 DRAM1 DRAM2 DRG1 DTNBP1 DTWD1 DUS1L DUSP12 DUSP23 DYM DYNC1LI1 DYNC1LI2 DYNLL1 DYNLT1 DYNLT2B DYRK4 EBLN2 EBP EBPL ECHDC2 EFHC1 EGLN2 EGR1 EIF1B EIF2B2 EIF2B3 EIF2D EIF2S1 EIF3M EIF4EBP3 ELL3 ELP2 ELP5 ELP6 EMC2 EMC3 EMC6 EMC8 EMG1 EMSY ENDOV ENOSF1 ENSA ENY2 EOLA1 EOLA2 EPB41L2 EPN2 ERCC1 ERCC4 ERCC5 ERCC6L2 ERGIC2 ETFDH ETFRF1 ETHE1 EXOC6 EXOC7 EXOG EXOSC1 EXOSC10 EXOSC3 EXOSC4 EXOSC5 EXOSC7 FAABTP FAHD1 FAM111B FAM114A2 FAM161B FAM162A FAM177A1 FAM177B FAM193B FAM217B FAM24B FAM76B FANCD2 FANCL FARP2 FASTKD1 FASTKD3 FBH1 FBXO22 FBXO34 FBXO4 FBXO6 FBXO9 FCER1A FCER1G FER FERRY3 FEZ1 FGFBP2 FHL1 FIBP FIG4 FKBP7 FLII FLYWCH1 FLYWCH2 FMC1 FNTA FRA10AC1 FRMD4B FRYL FSAF1 FTH1 FUNDC1 FUNDC2 FXN G0S2 G2E3 GABARAPL2 GADD45B GAK GAR1 GCA GCC2 GCFC2 GCHFR GCSH GEMIN7 GEMIN8 GET1 GFER GFM1 GGCT GGH GGPS1 GIGYF2 GIMAP2 GINS4 GK GLA GLCE GLMN GLRX2 GLRX5 GLT8D1 GLUL GMDS GMFB GMNN GMPR2 GNB5 GNGT2 GNLY GNPNAT1 GNPTG GOLGA7 GOLGA8B GOLT1B GON7 GORAB GOSR1 GPATCH4 GPHN GPN2 GPN3 GPR108 GPR18 GPS1 GPX7 GRAP2 GRPEL1 GSDMD GSN GSTM3 GSTZ1 GTF2A2 GTF2B GTF2E2 GTF2H1 GTPBP10 GTPBP8 GTSF1 GUCA2A GUCD1 GZMA GZMB GZMH GZMK H1-3 H2AC12 H2AC14 H2AC17 H2AC18 H2AC20 H2AC8 H2AJ H2BC11 H2BC15 H2BC3 H2BC5 H3C3 H4C11 H4C2 H4C3 HABP4 HACD3 HADH HADHB HAUS1 HAUS2 HAUS4 HAUS7 HAUS8 HBS1L HDAC9 HDC HDDC2 HDHD2 HDHD3 HEATR5A HEBP1 HECTD4 HIBCH HIKESHI HILPDA HIRIP3 HLTF HMGB3 HMGN2 HMGN5 HMGXB4 HOMER1 HOPX HPF1 HPGD HPGDS HPS1 HPSE HRAS HSD17B11 HSD17B4 HSD17B7 HSPA1A HSPA4 HSPB1 HTATIP2 HUS1 HYCC1 ID1 ID3 IDH3A IFFO2 IFI27 IFI44 IFI6 IFIT2 IFNAR1 IFNG IFT20 IFT22 IFT27 IFT43 IFT52 IGLL5 IKBKB IKBKE IL17F IL1B IL1R2 IL1RN IL22 IL23A IL33R IL6 IL6ST IMMP1L IMMP2L IMP4 IMPACT IMPDH2 ING2 ING4 ING5 INIP INO80C INSIG2 INTS10 INTS12 INTS13 INTS6L INTS8 IP6K2 IPO9 IRF3 IRF9 ISY1 ITFG1 ITFG2 ITGAE ITGAV ITGB1BP1 ITPA ITPRID2 IVD IWS1 JCHAIN JMJD7 JPT1 KANSL2 KAT7 KATNAL1 KATNBL1 KBTBD2 KBTBD3 KCTD6 KDM1A KIAA0319L KIAA0586 KIAA1586 KIF20B KIF3A KIR2DL4 KIZ KLF13 KLHDC2 KLHL18 KLHL7 KLRC1 KLRC2 KLRD1 KLRF1 KLRG1 KMO KNSTRN KNTC1 KPNB1 KRT10 KRT19 KYNU L3HYPDH LAIR2 LAMTOR1 LAMTOR5 LANCL2 LARP4 LARS1 LAYN LCMT1 LCORL LDHB LEF1 LGALS1 LGALS2 LIAS LIN7B LIPT1 LMBR1L LMO7 LPAR2 LPAR6 LPIN2 LRRC37B LRRFIP2 LSM1 LSM2 LSM5 LST1 LTC4S LXN LY86 LYPLAL1 LYRM1 LYRM2 LYRM4 LYSET LYSMD2 LYZ LZIC MACF1 MAGOH MAGOHB MAK16 MAL MALSU1 MAP1S MAP2K2 MAP3K13 MAP4K1 MAPDA MAPK8 MAPKAP1 MARK3 MAX MBIP MBNL3 MCEE MCFD2 MCRS1 MCTS1 MDP1 MECR MED11 MED16 MED30 MED31 MED6 MED7 MED8 MED9 MEF2A MEI1 METTL14 METTL18 METTL21A METTL23 METTL25 METTL26 METTL5 METTL8 MFSD11 MGAT4A MGLL MGP MGST2 MGST3 MIA2 MICA MICAL2 MICU1 MICU2 MIEN1 MIF4GD MILR1 MIS18BP1 MISFA MITD1 MKI67 MKKS MKLN1 MKNK1 MLF1 MLH3 MMAB MMP12 MOCS2 MOK MORF4L2 MOSPD1 MOV10 MPC1 MPC2 MPHOSPH6 MPHOSPH9 MPP1 MPPE1 MPRIP MPV17 MRM2 MRM3 MRPL1 MRPL11 MRPL12 MRPL13 MRPL15 MRPL16 MRPL2 MRPL21 MRPL22 MRPL23 MRPL24 MRPL27 MRPL3 MRPL32 MRPL33 MRPL35 MRPL36 MRPL38 MRPL42 MRPL43 MRPL46 MRPL47 MRPL48 MRPL52 MRPL53 MRPL54 MRPL55 MRPL58 MRPL9 MRPS11 MRPS16 MRPS17 MRPS22 MRPS23 MRPS26 MRPS28 MRPS33 MRPS34 MRPS35 MRPS7 MRRF MS4A1 MS4A2 MS4A6A MS4A7 MSH2 MSL3 MSRB1 MT1F MT1G MT1X MT2A MTCH2 MTCP1 MTERF2 MTERF3 MTERF4 MTF2 MTG1 MTHFD1 MTHFD2L MTHFS MTIF3 MTLN MTRES1 MTRF1 MTRR MTX1 MUS81 MUTYH MXRA7 MYL11 MYO1E MYO9B MZB1 MZT2A N4BP1 NAA10 NAA20 NADSYN1 NAE1 NAGK NAP1L4 NAT1 NAXE NCALD NCBP3 NCOR2 NCR3 NCSTN NDUFA10 NDUFA8 NDUFAF1 NDUFAF4 NDUFAF5 NDUFAF6 NDUFAF8 NDUFB1 NDUFB10 NDUFB3 NDUFB5 NDUFB7 NDUFS3 NDUFS4 NECAP1 NECAP2 NEIL1 NFKBIE NFRKB NFU1 NFYB NGLY1 NHP2 NICOL1 NIFK NINJ2 NIPSNAP2 NIPSNAP3A NKAPD1 NKG7 NLRP2 NMB NME6 NME7 NNT NOC2L NOL11 NOL12 NOP2 NOPCHAP1 NPC2 NR2C1 NR2C2AP NRDE2 NSD1 NSMCE1 NT5C NT5DC1 NTAN1 NTAQ1 NTPCR NUBP1 NUCB2 NUDT1 NUDT14 NUDT21 NUDT9 NUF2 NUMB NUP205 NUP214 NUP35 NUP37 NUP42 NUP85 NUP88 NUP93 NUSAP1 NVL OARD1 OAZ2 OCIAD1 ODAPH ODF2L OLA1 OMA1 ORC4 OXLD1 OXNAD1 OXSM P4HTM PABPC1L PACSIN2 PAFAH1B1 PAFAH1B3 PAM16 PAN2 PAOX PARL PARP1 PARP2 PARP6 PATL2 PCBD1 PCCB PCID2 PCIF1 PCLAF PCNT PDCD2L PDCD6IP PDE8A PDHA1 PDLIM5 PDZD11 PECR PEMT PEX2 PEX39 PGAP6 PGM3 PGPEP1 PHAF1 PHAX PHF1 PHF20 PHF5A PHOSPHO2 PHYH PIEZO1 PIGB PIGH PIGL PIGP PIGT PIH1D1 PIK3C3 PIK3R1 PIK3R4 PIN1 PINX1 PITHD1 PITRM1 PKIB PKIG PKNOX1 PKP4 PLA2G12A PLAC8 PLAUR PLEKHA5 PLEKHB1 PLEKHJ1 PLGRKT PLK2 PLPBP PLPP1 PLSCR1 PMPCA PMPCB PMS1 POC5 POLB POLD3 POLE4 POLI POLR2F POLR2H POLR2I POLR3H POLRMT PON2 POP1 POP4 POP5 POP7 PPA2 PPARG PPCDC PPCS PPIL2 PPIL3 PPIP5K2 PPM1N PPOX PPP1R2 PPP1R21 PPP1R7 PPP2CB PPP2R2B PPP2R3C PPP4R1 PPP4R2 PRC1 PRCD PRIM1 PRKAG1 PRKAG2 PRKCI PRORP PRPSAP1 PRR14 PRR14L PRR4 PSMA6 PSMB5 PSMC5 PSMD1 PSMD10 PSMD9 PSME3IP1 PSMG1 PSMG2 PSTK PTCD3 PTPN11 PTPN4 PTPN6 PTPN9 PTRH1 PTRHD1 PTS PTTG1 PUS7L PVALB PWP1 PYHIN1 PYM1 QDPR QPCT QTRT2 RAB11A RAB11FIP2 RAB18 RAB27A RAB2B RAB31 RAB33A RAB3IP RAB5A RAB9A RABGGTA RAD1 RAD17 RAD18 RAD51C RALA RALGAPA1 RAMP1 RANBP1 RANGRF RARS1 RASGRP2 RASGRP3 RASSF4 RBIS RBM18 RBM19 RBM28 RBM34 RBM45 RBM4B RBPJ RCBTB2 RCE1 RCHY1 RDH14 RDX REC8 REPS1 RER1 RETREG1 REX1BD REXO2 RFC4 RFK RFT1 RFX2 RFXANK RGCC RGL4 RHBDD1 RHEX RHNO1 RIDA RIMOC1 RIOK2 RLIG1 RMC1 RMDN1 RMND1 RMP64 RNASE1 RNASE6 RNASEH2A RNASEH2B RNASEK RNF114 RNF121 RNF13 RNF141 RNF145 RNF170 RNF187 RNF25 RNF31 RNF32 RNFT1 RNMT RP9 RPAP3 RPGR RPL22L1 RPL26L1 RPL39L RPP25L RPP30 RPP40 RPRD1B RRAGB RRAS2 RRP36 RSF1 RSPRY1 RSRP1 RTL8A RTL8C RTRAF RUFY1 RWDD3 S100A10 S100A13 S100A4 S100A8 S100B S100PBP S100Z SACS SAMD3 SAMD9L SAR1B SARNP SART1 SAT1 SAT2 SCAMP2 SCAMP3 SCAPER SCFD1 SCO2 SCP2 SCPEP1 SCRN3 SDAD1 SDCCAG8 SDF2 SDHAF2 SDHAF3 SDHC SECISBP2L SELENOW SELL SENP1 SERF1B SERGEF SERPINB6 SERPINB8 SERPINI1 SERTAD3 SETD9 SF3B3 SF3B5 SFXN1 SFXN4 SFXN5 SGF29 SGO1 SGSH SH3YL1 SHCBP1 SHKBP1 SHLD1 SIKE1 SINHCAF SIRAL2 SIRT6 SKA2 SKA3 SKIC2 SLC15A3 SLC25A12 SLC25A13 SLC25A14 SLC25A28 SLC25A3 SLC35D2 SLC37A3 SLC39A10 SLC39A4 SLC9A9 SLC9B2 SLCO4A1 SLF2 SLFN12 SLIRP SLMAP SLU7 SMAD5 SMARCC2 SMC4 SMCO4 SMIM14 SMIM15 SMIM19 SMIM20 SMIM26 SMIM7 SMUG1 SMYD3 SNAPC5 SNAPIN SNF8 SNRK SNRNP25 SNRNP35 SNRPA1 SNRPE SNURF SNX12 SNX4 SNX8 SOCS1 SOCS2 SOD2 SOS1 SPAG16 SPAG5 SPAG7 SPATA24 SPG11 SPG7 SPIN2B SPINK2 SPINT2 SPP1 SPPL2A SPRTN SPTAN1 SRM SRSF8 SSBP1 SSBP4 SSPN SSR3 SSR4 ST7L STAG3 STAM STAMBP STAU2 STIP1 STK25 STK38L STMN1 STUB1 STX10 STX12 STX4 STX8 STXBP5 STYXL1 SUCLA2 SUGP2 SULT1A3 SUN1 SUPT4H1 SURF2 SURF4 SVBP SVIL SWI5 SYPL1 SYTL2 SYTL3 TADA2A TAF10 TAF1D TAF8 TAF9 TAMM41 TAOK3 TAPT1 TARBP1 TATDN1 TAX1BP3 TBC1D1 TBC1D15 TBC1D4 TBC1D7 TBCA TBCD TBCK TBP TBPL1 TCEA2 TCEAL1 TCEAL8 TCEAL9 TCF12 TCF4 TCHP TCL1A TCTN1 TDP1 TEFM TERF1 TEX30 TFDP2 TFF3 TGFBI THAP1 THAP2 THOC3 THOC5 THOC7 THUMPD3 THYN1 TIGD6 TIMM21 TIMM8A TIMM9 TIMMDC1 TIMP1 TINF2 TLK2 TLR1 TM2D1 TM2D2 TM4SF1 TM9SF1 TMBIM4 TMED3 TMEM106C TMEM126A TMEM126B TMEM134 TMEM138 TMEM141 TMEM14A TMEM156 TMEM167A TMEM170A TMEM176A TMEM179B TMEM205 TMEM216 TMEM218 TMEM234 TMEM243 TMEM256 TMEM273 TMEM35B TMEM68 TMEM71 TMEM80 TMEM87A TMEM9 TNFAIP2 TNFAIP6 TNFRSF10B TNFRSF1A TNFSF10 TNFSF13B TNFSF4 TNFSF8 TOMM6 TOP2A TOX4 TPK1 TPM1 TPRG1 TPRKB TPSAB1 TPSB2 TRA2B TRAF3IP3 TRAPPC12 TRAPPC13 TRAPPC3 TRAPPC4 TRAPPC6A TRAPPC8 TRIAP1 TRIM21 TRIM22 TRIM37 TRIP11 TRIP4 TRMO TRMT11 TRMT13 TRMU TRNAU1AP TRPV2 TSEN54 TSFM TSG101 TSGA10 TSLIG1 TSLIG3A TSN TSPAN5 TSPO TTC31 TTC4 TTC9C TTF2 TUBB2A TUBB6 TUBD1 TUBE1 TUBGCP2 TULP4 TXN2 TXNDC15 TXNDC17 TXNDC9 TXNL4A TXNL4B TXNRD1 TYK2 TYW1 TYW2 TYW3 UBE2B UBE2C UBE2E3 UBE2F UBE2J2 UBE2K UBE2Q1 UBE2T UBE2V2 UBE3A UBE3B UCHL3 UCK2 UFSP2 UGP2 UIMC1 ULK4 UMPS UNG UNK UPRT UQCC2 UQCC5 UQCRC1 UQCRC2 UROD USE1 USP30 USP32 USP44 USP7 USP8 UTP23 UTS2 VAC14 VAMP5 VBP1 VCF2 VEZT VMA22 VMP1 VPREB3 VPS11 VPS25 VPS26C VPS35L VPS37A VPS39 VPS51 VPS8 VRK1 VTA1 VTI1A VTI1B WASHC4 WDR13 WDR41 WDR53 WHR1 XCL2 XRCC4 XRN1 YARS2 YBEY YBX3 YEATS4 YPEL3 ZBED11 ZBTB16 ZBTB17 ZBTB38 ZBTB49 ZC2HC1A ZC3H14 ZC3H8 ZCCHC10 ZCCHC17 ZCCHC4 ZCCHC8 ZCCHC9 ZDHHC13 ZDHHC17 ZDHHC3 ZDHHC4 ZDHHC5 ZFAND1 ZFAND2A ZFAND6 ZFP62 ZFPL1 ZFYVE27 ZHX1 ZMAT5 ZNF140 ZNF141 ZNF143 ZNF160 ZNF195 ZNF226 ZNF260 ZNF267 ZNF277 ZNF28 ZNF286A ZNF287 ZNF317 ZNF32 ZNF322 ZNF33A ZNF350 ZNF354A ZNF395 ZNF420 ZNF429 ZNF451 ZNF480 ZNF493 ZNF511 ZNF514 ZNF528 ZNF540 ZNF566 ZNF581 ZNF583 ZNF585A ZNF593 ZNF600 ZNF638 ZNF644 ZNF664 ZNF669 ZNF682 ZNF701 ZNF721 ZNF738 ZNF749 ZNF780A ZNF780B ZNF789 ZNF814 ZNF880 ZNHIT3 ZNRD2 ZSWIM7 ZSWIM8 ZUP1
Column: CTM2-11-e253-s002.xlsx-Table_S2-Table_S3_Marker_genes_of_main_cell_types; CTM2-11-e253-s002.xlsx-Table_S2-Unnamed_7
Caption: Table S1  Click here for additional data file

Genes (1762): A1BG AAMDC AARSD1 AASDH AASDHPPT AASS ABCA7 ABCC10 ABCD4 ABHD10 ABHD16A ABHD3 ABHD5 ABRACL ACADVL ACAT1 ACBD6 ACD ACOT8 ACOT9 ACSL3 ACTB ACTR10 ACTR6 ACYP1 ADD1 ADH5 ADK ADPRM AFG2B AGA AHCTF1 AHSA1 AIF1 AIM2 AIMP1 AIMP2 AK6 AKAP1 AKAP9 AKIP1 AKR1A1 AKR1C3 ALDH9A1 ALG13 ALG5 ALG6 ALG9 ALKBH3 ALKBH6 ALOX5AP AMD1 AMZ2 ANAPC1 ANAPC10 ANAPC15 ANAPC16 ANK3 ANKRA2 ANKRD37 ANXA1 ANXA11 AP1AR AP2S1 AP3M2 AP3S1 AP3S2 APEX1 APLP2 APOBEC3H APOC1 APOO APPL1 ARB2A ARF4 ARFGAP2 ARFGEF1 ARHGAP15 ARIH1 ARL1 ARL14EP ARL16 ARL2 ARL4A ARMC8 ARMCX6 ARMH3 ARPC1A ARSK ARV1 ASAH1 ASL ASNS ASPSCR1 ATF6B ATF7 ATF7IP2 ATG12 ATG3 ATG4A ATG4B ATOX1 ATP10D ATP1B3 ATP5F1C ATP5IF1 ATP5MC1 ATP5ME ATP5MF ATP5MK ATP5PD ATP6V0E1 ATP6V1D ATP6V1F ATR ATRAID ATRX ATXN3 AUH AVEN AZI2 BABAM1 BAG5 BATF BATF3 BAZ1A BBIP1 BBLN BBS7 BCAP29 BCAS2 BCAT2 BCKDHB BCL11A BCS1L BDH2 BET1 BEX4 BEX5 BHLHE40 BICDL1 BID BIN3 BLOC1S2 BLOC1S6 BLTP2 BLVRA BMAL1 BOLA3 BORCS5 BRCC3 BRD7 BRD8 BRI3 BRIX1 BST2 BTD BZW2 C10orf143 C11orf24 C11orf98 C12orf57 C12orf75 C14orf119 C15orf40 C17orf75 C18orf21 C18orf32 C19orf53 C1GALT1 C1GALT1C1 C1QBP C1orf122 C1orf162 C1orf52 C21orf91 C2orf76 C5orf22 C6orf136 C8orf76 C9orf85 CA2 CA5B CAAP1 CACYBP CALCOCO2 CALHM6 CALM3 CAMK1 CAMKMT CARD16 CARD19 CARD8 CASP1 CASP4 CAST CBR3 CCAR1 CCDC12 CCDC126 CCDC14 CCDC167 CCDC18 CCDC25 CCDC28A CCDC32 CCDC47 CCDC59 CCDC66 CCDC7 CCDC82 CCDC90B CCL20 CCL3 CCL3L3 CCL4 CCL4L2 CCL5 CCNB1 CCNB1IP1 CCNC CCNDBP1 CCNH CCR8 CCT2 CCT4 CCT5 CCT6A CD160 CD200 CD226 CD52 CD58 CD59 CD63 CD69 CD74 CD96 CDADC1 CDC16 CDC26 CDC27 CDC40 CDCA7L CDK16 CDK5RAP1 CDK5RAP3 CDK7 CDKN3 CDYL2 CEACAM21 CENPH CENPK CENPM CENPN CENPS CENPW CENPX CEP104 CEP15 CEP164 CEP20 CEP290 CEP43 CEP44 CEP63 CEP76 CEP95 CERT1 CETN2 CETN3 CFAP20 CFAP36 CFAP97 CGRRF1 CHAMP1 CHCHD5 CHCHD7 CHD6 CHD7 CHD9 CHI3L2 CHID1 CHMP2A CHMP2B CHMP3 CHMP4A CHRNB1 CIAO2A CIAPIN1 CISD1 CISD3 CKAP5 CKLF CKS1B CLDND1 CLIC3 CLIP4 CLK1 CLNS1A CLTA CMAS CMC1 CMC2 CMSS1 CNIH1 CNOT1 CNOT2 CNOT4 CNOT7 CNOT8 CNPY2 COA3 COA4 COA5 COA6 COA8 COG1 COMMD1 COMMD10 COMMD2 COMMD3 COMMD4 COMT COMTD1 COP1 COPG1 COPS2 COPS3 COPS9 COPZ1 COQ10A COQ5 COQ6 COX10 COX14 COX20 COX5A COX6A1 COX6C CPD CPEB2 CPNE3 CPNE7 CPNE8 CPSF1 CRACR2A CRADD CRBN CRCP CREBBP CRTAM CRYZL1 CSF2 CSTF3 CTH CTNNAL1 CTR9 CTSS CUL3 CUL5 CWC27 CXCL13 CXorf65 CYB5A CYB5R1 CYBC1 CYP2R1 CYREN CYRIA CYSLTR1 CYTH2 CZIB DAD1 DAPK2 DBF4 DBI DCAF16 DCAF8 DCP1A DCP1B DCP2 DCTN1 DCTN3 DCUN1D5 DDB2 DDHD2 DDIT3 DDRGK1 DDX10 DDX41 DDX54 DDX55 DDX60 DEF8 DEMA1 DENND10 DERA DERL2 DESI1 DGUOK DHPS DHX36 DHX8 DIS3L2 DKC1 DMAC2 DMAC2L DNAJA4 DNAJB14 DNAJC17 DNAJC19 DNAJC2 DNAJC27 DNAJC4 DNAJC7 DNM1L DNMT1 DNPEP DNTTIP2 DOCK11 DPH3 DPH5 DPH6 DPM3 DPY30 DRAM1 DRAM2 DRC2 DTWD1 DUS1L DUSP12 DUSP23 DYNC1LI2 DYNLL1 DYNLRB1 DYNLT1 DYNLT2B DYRK4 EAF2 EBLN2 EBNA1BP2 EBP ECHDC1 ECHDC2 ECI2 EDF1 EED EGFL8 EID3 EIF1AD EIF1AY EIF1B EIF2B2 EIF2B3 EIF2B5 EIF2S1 EIF3L EIF4E2 EIF4EBP3 EIF5 ELMOD2 ELOC ELP4 ELP5 EMC3 EMC4 EMC6 EMC7 EMC8 EMG1 ENDOV ENOSF1 ENSA ENY2 EOLA1 EOLA2 EPN2 EPS8L2 ERC1 ERCC1 ERCC4 ERCC5 ERCC6 ERGIC2 ERGIC3 ETFA ETFB ETFRF1 ETHE1 EXOC4 EXOG EXOSC1 EXOSC3 EXOSC4 EXOSC8 EXOSC9 EZH1 FABP1 FAF1 FAHD1 FAM111A FAM114A2 FAM162A FAM177A1 FAM204A FAM217B FAM76B FANCB FAR1 FARP2 FASTKD1 FASTKD3 FBH1 FBL FBXO22 FBXO25 FBXO4 FBXO6 FBXO8 FCER1G FCMR FCRL6 FCRLA FERRY3 FEZ1 FGFBP2 FH FHL1 FIBP FIS1 FKBP1A FKBP7 FLII FMC1 FRMD4B FRYL FTH1 FTL FUNDC1 FUNDC2 FUOM FXN FXYD5 G2E3 GABARAP GADD45B GAK GALE GALK2 GBA2 GCFC2 GCLC GCSH GEMIN2 GEMIN7 GFM1 GGCT GGH GGPS1 GGT1 GIGYF2 GIMAP2 GINS4 GK5 GLA GLCCI1 GLMN GLRX GLRX2 GLRX3 GLT8D1 GLUL GMFB GMFG GMNN GMPR2 GNGT2 GNL3 GNLY GNPNAT1 GNPTG GOLGA7 GOLT1B GON7 GOSR1 GOT1 GPANK1 GPATCH11 GPATCH4 GPBP1L1 GPN2 GPN3 GPR108 GPR171 GPR183 GPX1 GPX4 GPX7 GRB2 GRPEL1 GSTM3 GSTM4 GTF2A2 GTF2B GTF2E2 GTF2H1 GTF2I GTPBP10 GTPBP4 GTPBP8 GTSF1 GUCD1 GZMA GZMB GZMH GZMK H1-2 H1-3 H1-5 H2AC14 H2AC17 H2AC20 H2AJ H2AZ2 H2BC5 H3-3B H4C11 H4C12 H4C16 H4C3 HACD3 HACL1 HAT1 HAUS1 HAUS2 HAUS4 HAUS7 HAUS8 HBS1L HCCS HDDC2 HDHD2 HDLBP HEATR5A HEBP1 HECTD4 HIBADH HIBCH HIGD1A HIGD2A HIKESHI HINT2 HIRIP3 HLA-DMB HLA-DRA HMG20A HMGB3 HMGN2 HMGN3 HMGN5 HNRNPLL HOMER1 HOPX HPF1 HPRT1 HPS1 HPSE HRAS HSD17B11 HSD17B7 HSPA1A HSPB1 HSPE1 HTATIP2 HUS1 HYCC1 ICAM2 ICE2 ID1 ID3 IDH1 IDH3A IDI1 IDNK IFI27 IFI27L1 IFI27L2 IFI44 IFIT3 IFNAR1 IFNAR2 IFNG IFT20 IFT22 IFT25 IFT27 IFT38 IFT43 IFT52 IFT57 IFT74 IGHMBP2 IKBKE IL15RA IL17F IL18R1 IL1B IL1R2 IL23A IL2RA IMMP1L IMMP2L IMMT IMP3 IMP4 ING2 ING4 ING5 INIP INO80C INPP5K INSIG2 INTS10 INTS12 INTS13 IP6K2 IRF3 IRF9 ISCA2 ISG15 ITFG1 ITGAE ITGB1BP1 ITGB3BP ITGB7 IWS1 JAGN1 JCHAIN JMJD7 JPT1 KANSL2 KAT7 KBTBD2 KBTBD3 KBTBD8 KIAA0319L KIAA0586 KIAA1328 KIAA1586 KIF20B KIF2A KIF3A KIR3DL2 KIZ KLF13 KLHL18 KLHL7 KLRC1 KLRC2 KLRC4 KLRD1 KLRG1 KNSTRN KNTC1 KPNB1 KRABD5 KRIT1 KRR1 KRT10 KRT19 KRTCAP2 LAIR2 LAMTOR3 LAMTOR4 LAMTOR5 LARP7 LARS1 LAT2 LDHB LEF1 LEPROTL1 LGALS1 LIAS LIG1 LIPT1 LMBR1L LMO7 LPAR6 LRCH3 LRRC37B LRRC57 LRRFIP2 LSM1 LSM10 LSM2 LSM5 LSM7 LST1 LTA4H LUC7L3 LUZP1 LXN LY96 LYPLAL1 LYRM2 LYRM4 LYZ LZIC M6PR MACIR MAD1L1 MAGOH MAGOHB MAL MALSU1 MAMLD1 MAN2B1 MANF MAP3K13 MAP4K5 MAPK8 MARK3 MAX MBIP MCEE MCFD2 MCM6 MDH1 MDM2 MDP1 MED11 MED30 MED6 MEI1 MEMO1 METTL1 METTL14 METTL16 METTL21A METTL23 METTL25 METTL26 METTL3 METTL5 MFSD8 MGAT4A MGST3 MICAL2 MICOS10 MICU2 MIEN1 MIF4GD MIS18A MITD1 MKKS MKLN1 MKNK1 MLF1 MLH3 MLLT10 MMAB MMGT1 MOCS2 MOK MORF4L2 MOSPD1 MOV10 MPC1 MPC2 MPND MPPE1 MPRIP MPV17 MPV17L2 MR1 MRM3 MRPL1 MRPL11 MRPL12 MRPL13 MRPL15 MRPL16 MRPL2 MRPL20 MRPL21 MRPL22 MRPL23 MRPL24 MRPL27 MRPL28 MRPL3 MRPL32 MRPL33 MRPL34 MRPL36 MRPL39 MRPL42 MRPL46 MRPL48 MRPL51 MRPL52 MRPL53 MRPL54 MRPL55 MRPL9 MRPS11 MRPS14 MRPS15 MRPS16 MRPS18A MRPS22 MRPS24 MRPS28 MRPS33 MRPS7 MRPS9 MS4A1 MSL3 MSMO1 MSRA MSTO1 MT-ND3 MT1E MT1F MT1X MT2A MTAP MTCH2 MTERF2 MTERF3 MTFP1 MTG1 MTHFD2 MTHFS MTLN MTPAP MTRES1 MTSS1 MXRA7 MYDGF MYO1E MZT2A NAA10 NAA16 NADSYN1 NAGK NANS NAP1L4 NAXE NBEAL1 NCAPD3 NCBP3 NCOR2 NCR1 NCR3 NCSTN NDUFA10 NDUFA11 NDUFA12 NDUFA2 NDUFA5 NDUFA8 NDUFA9 NDUFAB1 NDUFAF4 NDUFAF5 NDUFAF8 NDUFB1 NDUFB10 NDUFB2 NDUFB3 NDUFB5 NDUFB7 NDUFB9 NDUFC2 NDUFS3 NDUFS5 NDUFV2 NEIL1 NEMF NENF NFAT5 NFKBIA NFRKB NFYB NGDN NGLY1 NHP2 NICOL1 NIFK NINJ2 NIPSNAP3A NIT2 NKG7 NLRC5 NMB NME1 NME2 NME7 NMRK1 NOL11 NOL12 NOL8 NOMO2 NOP10 NOPCHAP1 NPC2 NR2C1 NSD1 NSL1 NSMAF NSMCE1 NSMCE2 NSRP1 NT5DC1 NTAN1 NTMT1 NTPCR NUBP1 NUCB2 NUDT1 NUDT2 NUDT21 NUDT5 NUDT9 NUP107 NUP160 NUP205 NUP214 NUP42 NUP85 NUP93 NUSAP1 NVL OARD1 OAS1 OCIAD1 ODF2L OLA1 OMA1 OPA1 ORC3 ORC4 ORMDL1 OSTC OXLD1 OXSM PABPC4 PACSIN2 PAFAH1B1 PAK1 PAK1IP1 PAM PAM16 PAPOLA PARL PARP1 PARP6 PCBD1 PCCB PCGF3 PCGF5 PCID2 PCIF1 PCLAF PCMT1 PCNP PCNX2 PDCD5 PDCD6 PDCD6IP PDE6D PDHA1 PECR PEMT PEPD PET117 PEX2 PEX39 PFDN5 PGAP6 PGM2 PGM3 PGPEP1 PHAX PHF11 PHF14 PHF20 PHF20L1 PHKB PHLDA2 PHOSPHO2 PIGA PIGBOS1 PIGG PIGH PIGP PIGT PIGU PIGW PIH1D1 PIK3C3 PIK3R1 PITPNA PKIG PLAAT4 PLAC8 PLEKHA5 PLEKHB1 PLEKHJ1 PLPBP PLPP1 PLSCR1 PMM2 POC5 POLB POLD3 POLE4 POLI POLR1C POLR1F POLR2F POLR2G POLR2H POLR2I POLRMT POMGNT1 PON2 POP1 POP4 POP5 POP7 PPA1 PPA2 PPARG PPCDC PPCS PPIG PPIL2 PPIL3 PPIP5K2 PPP1R10 PPP1R12A PPP1R2 PPP1R7 PPP2R2B PPP2R3C PPP4R1 PPP4R2 PQBP1 PRADC1 PRC1 PRCC PRF1 PRIM1 PRKAA1 PRKAG1 PRKCI PRKRIP1 PRORP PRPS1 PRR14 PRR14L PRR4 PRR5L PRRC2B PSENEN PSMA2 PSMA4 PSMA6 PSMB1 PSMB3 PSMB5 PSMC5 PSMC6 PSMD10 PSMD9 PSME3IP1 PSMG1 PSMG2 PSTK PTP4A2 PTPN11 PTPN2 PTPN4 PTPN6 PTRH1 PTRH2 PTRHD1 PTS PTTG1 PUS7L PVALB PWP1 PYHIN1 PYM1 QPCT QTMAN QTRT1 QTRT2 RAB11A RAB18 RAB2A RAB30 RAB33A RAB3IP RAB5A RAB9A RABEPK RAD18 RAD51C RALB RALGAPA1 RAN RANBP1 RANGRF RARS1 RBBP7 RBBP8 RBCK1 RBIS RBM18 RBM22 RBM34 RBM45 RBM4B RBMS1 RBPJ RCC1 RCHY1 RCN2 RDX REPS1 RER1 RESF1 REV1 REX1BD REXO2 RFC1 RFC4 RFXANK RGCC RGL4 RGPD5 RGS1 RGS10 RGS2 RHNO1 RHOC RHOT2 RIMOC1 RIOK2 RIPK2 RIPK3 RLIG1 RMC1 RMDN1 RMP64 RNASEH2A RNASEH2B RNASEK RNASET2 RNF10 RNF114 RNF121 RNF13 RNF145 RNF181 RNF31 RNF40 RNMT ROMO1 RP9 RPF2 RPL22L1 RPL26L1 RPL36A RPL37A RPL39 RPL7 RPP21 RPP30 RPS21 RPS24 RPS27L RPS28 RPS29 RRP36 RSF1 RSL1D1 RSPRY1 RSRP1 RSU1 RTCA RTRAF RUVBL1 RWDD2B RWDD3 S100A10 S100A11 S100A13 S100A4 S100PBP SAMD3 SAMD9L SAP18 SAP30BP SAP30L SAR1B SARNP SART1 SAT1 SAT2 SCAMP2 SCFD1 SCO2 SCOC SCP2 SDAD1 SDCCAG8 SDF2 SDF2L1 SDF4 SDHA SDHAF2 SDHAF3 SDHB SDHC SDHD SDR39U1 SEC11C SEC14L1 SEC22C SEC23IP SEC31A SEC61B SEC61G SEC63 SECISBP2 SECISBP2L SEL1L3 SELENOF SELENOH SELENOM SELL SERF1B SERGEF SERPINB6 SERPINB8 SERTAD3 SF3A3 SFR1 SFXN1 SFXN4 SFXN5 SGO1 SH3BGRL SH3KBP1 SH3YL1 SHLD1 SIKE1 SIPA1 SIRT6 SKA2 SKA3 SKIC2 SKIC8 SLC25A14 SLC25A17 SLC25A28 SLC25A3 SLC31A2 SLC37A3 SLC39A10 SLC39A4 SLC66A3 SLC9A9 SLFN12 SLIRP SMAD5 SMC4 SMCO4 SMDT1 SMIM12 SMIM14 SMIM15 SMIM19 SMIM20 SMIM26 SMIM30 SMIM7 SMUG1 SMYD3 SNAPC5 SNAPIN SNF8 SNRNP35 SNRPA1 SNRPC SNRPD1 SNRPD2 SNRPE SNUPN SNURF SNX10 SNX14 SNX2 SNX4 SNX8 SOD2 SOS1 SPAG16 SPAG5 SPAG7 SPAG9 SPCS1 SPCS2 SPCS3 SPIDR SPIN2B SPINK2 SPINK4 SPOP SPPL2A SPTLC1 SQOR SRI SRM SRP19 SRP72 SRPK1 SRPK2 SRSF8 SRSF9 SRXN1 SS18L2 SSB SSBP1 SSBP2 SSR3 ST6GALNAC4 ST7L STAM STAMBP STAU2 STIP1 STK25 STK38L STMN1 STX10 STX12 STX17 STX4 STX7 STX8 STXBP3 STYXL1 SUB1 SUCLA2 SUGP2 SUN1 SUPT4H1 SUPV3L1 SURF2 SWI5 TADA2A TAF10 TAF1D TAF9 TAMM41 TANK TAOK3 TARBP1 TARDBP TARS1 TATDN1 TAX1BP3 TBC1D1 TBC1D15 TBC1D7 TBCA TBCB TBPL1 TBXAS1 TCEAL1 TCEAL8 TCERG1 TCF12 TCP1 TEFM TERF1 TEX30 TFDP2 TFF3 TFPT TFRC TGDS THAP1 THAP4 THEM4 THOC2 THOC3 THOC7 THUMPD3 THYN1 TIFA TIMM10 TIMM10B TIMM17A TIMM21 TIMM8A TIMM9 TIMMDC1 TIMP1 TINF2 TM2D1 TM2D2 TM2D3 TM9SF1 TMBIM4 TMBIM6 TMCO1 TMED1 TMED10 TMED3 TMEM106C TMEM116 TMEM123 TMEM126A TMEM126B TMEM134 TMEM138 TMEM141 TMEM147 TMEM14A TMEM14C TMEM156 TMEM167A TMEM170A TMEM18 TMEM208 TMEM217 TMEM222 TMEM230 TMEM243 TMEM254 TMEM265 TMEM273 TMEM35B TMEM50A TMEM59 TMEM60 TMEM71 TMEM87A TMSB10 TMX2 TMX3 TNFAIP8 TNFSF10 TNFSF13B TNFSF8 TOMM6 TOMM7 TPD52 TPP2 TPRKB TRA2B TRAF3IP3 TRAPPC10 TRAPPC12 TRAPPC13 TRAPPC2L TRAPPC3 TRAPPC5 TRAPPC6A TRAPPC8 TRIAP1 TRIM21 TRIM22 TRIP11 TRMO TRMT10B TSEN54 TSFM TSG101 TSGA10 TSLIG1 TSLIG3A TSN TSPAN31 TSTD1 TTC4 TTC5 TTC9C TTF2 TUBE1 TUBGCP2 TUBGCP4 TUFM TULP4 TVP23B TXNDC15 TXNDC17 TXNDC9 TXNL4A TXNL4B TXNRD1 TYK2 TYROBP TYW1 TYW2 TYW3 TZMP1 U2SURP UAP1 UBA52 UBB UBE2B UBE2D1 UBE2D2 UBE2D4 UBE2J2 UBE2K UBE2Q1 UBE2T UBE2V2 UBL5 UBXN4 UCHL3 UCHL5 UCK2 UFC1 UFSP2 UGP2 UHRF2 UIMC1 ULK4 UMPS UNK UPP1 UQCC2 UQCC5 UQCRC1 UQCRC2 UQCRH UQCRQ UROD USE1 USP10 USP15 USP30 USP33 USP48 USP8 UTP6 UTS2 UXT VAMP5 VAMP8 VAPA VBP1 VDAC3 VEZT VMA22 VMP1 VPREB3 VPS16 VPS25 VPS26A VPS26C VPS28 VPS29 VPS37A VPS39 VPS8 VRK1 VTI1B WASHC3 WASHC4 WDR11 WDR12 WDR13 WDR41 WDR43 WDR46 WDR53 WDR70 WDR75 WHR1 XCL1 XCL2 XIAP XRCC4 XRN1 YARS2 YBEY YBX3 YDJC YIF1B YIPF1 ZBED11 ZBED5 ZBP1 ZBTB17 ZBTB38 ZBTB49 ZC3H13 ZC3H8 ZCCHC10 ZCCHC4 ZCCHC9 ZDHHC17 ZDHHC4 ZDHHC5 ZFAND1 ZFAND2A ZFAND6 ZFPL1 ZMAT5 ZMYM5 ZNF140 ZNF143 ZNF160 ZNF195 ZNF226 ZNF227 ZNF236 ZNF277 ZNF28 ZNF286A ZNF317 ZNF33A ZNF350 ZNF394 ZNF395 ZNF420 ZNF429 ZNF480 ZNF493 ZNF511 ZNF540 ZNF559 ZNF566 ZNF583 ZNF585A ZNF593 ZNF600 ZNF622 ZNF638 ZNF675 ZNF701 ZNF721 ZNF749 ZNF780A ZNF780B ZNHIT3 ZNRD2 ZNRF1 ZSWIM7 ZSWIM8 ZUP1
Column: CTM2-11-e253-s002.xlsx-Table_S3-Table_S3_Marker_genes_of_T_cell_subtypes; CTM2-11-e253-s002.xlsx-Table_S3-Unnamed_7
Caption: Table S1  Click here for additional data file

Paper: PMC7775989 (part 1 of 2)
